Source: Rummagene, which extracts columns of genes from supplementary tables. Genes are given as human symbols even where the study used another organism, and not in the table's order.

Genes (365): A1BG, ABCA1, ABCG1, ABL2, ACP5, ACTN1, ADAM8, ADAM9, ADCY3, ADM, AHNAK, AHSG, AK4, ALB, ALCAM, ALDOA, ANG, ANGPTL4, ANKRD28, ANKRD37, ANPEP, ANXA1, ANXA2, ANXA5, AP3S1, APLP2, APOC1, ARHGAP10, ARHGAP18, ARID5B, ARL4C, ARL8B, ARLN, ARRDC3, ASPH, ATF3, ATF5, ATP13A3, ATP6V0D2, ATP6V1A, ATP6V1D, ATP6V1F, ATP6V1G1, ATP6V1H, B3GNT2, BASP1, BBLN, BCAP31, BCAT1, BCL2L1, BEX3, BLVRB, BNIP3, BNIP3L, BRI3, BTG1, BZW1, C1orf21, C5AR1, CA2, CAPG, CAST, CAVIN1, CCDC88A, CCL20, CCL3, CD109, CD300A, CD36, CD44, CD52, CD68, CD83, CD9, CD99, CDV3, CEBPB, CFLAR, CHML, CHMP1B, CHST15, CLIC4, CLIP4, CNDP2, COLEC12, CORO1C, COXFA4L3, CSF1, CSGALNACT2, CSTB, CTSB, CTSD, CTSL, CXCL1, CXCL16, CXCL2, CXCL3, CXCL8, CXXC5, CYSTM1, DARS1, DCXR, DENND4C, DHRS9, DSTN, DUSP1, DUSP5, EAF1, EEPD1, EGLN3, EGR1, EGR2, EIF4EBP1, ELL2, EMP1, EMP3, ENO1, ENO2, EPAS1, ERO1A, FABP3, FABP4, FABP5, FAM107B, FAM13A, FAM162A, FAM20C, FCGR2B, FLNA, FMNL2, FNDC3B, FNIP2, FOSL2, FOXO3, FTH1, FTL, GAPDH, GATM, GBE1, GEM, GLUL, GNA13, GNAS, GNS, GPI, GPNMB, GPR183, GSDME, GSTO1, GUK1, H1-0, HAVCR2, HBEGF, HCFC1R1, HILPDA, HK2, HMOX1, HPCAL1, HSD17B14, HSD3B7, ICAM1, IDS, IER3, IFNAR1, IL18BP, IL1B, IL1R2, IL1RN, IL4I1, IL6R, INF2, INSIG2, ITGAX, ITGB5, KLF6, KMO, LAMP1, LAPTM5, LDHA, LGALS1, LGALS3, LHFPL2, LIMS1, LMAN1, LMNA, LPL, LRP12, LRRFIP1, LSP1, LYSET, MACROH2A1, MAFF, MAP1LC3B, MAP2K3, MATK, MCL1, MCRIP2, MDM2, METRNL, MGST3, MIF, MIMS1, MITF, MMP12, MMP19, MMP24OS, MMP9, MPC2, MPP1, MSANTD3, MSR1, MTSS1, MXI1, MYL9, MYO1E, NAA50, NABP1, NBL1, NCEH1, NDRG1, NFKBIA, NFKBIZ, NIBAN2, NMB, NPL, NR1H3, NR4A2, NR4A3, NRIP3, NRP2, NTAN1, NUPR1, OPN3, OSBPL8, OTOA, OXR1, P4HA1, PAPSS2, PDE4DIP, PDE8A, PDK1, PDXK, PFKFB3, PGK1, PHC2, PHLDA1, PIK3AP1, PIK3CB, PIM1, PKM, PLAUR, PLD3, PLIN2, PLP2, PLPP3, PLTP, PNRC1, PPDPF, PPP1R14B, PPP1R15B, PRKAG2, PRXL2C, PTPN12, PTTG1IP, RAB13, RAB42, RAB7B, RAB8B, RAI14, RALA, RAP2A, RASGEF1B, RASGRP3, RCAN1, RDX, RGCC, RGS1, RIOK3, RNASE1, RND3, RNF13, RPS27L, RRAGD, RTN4, S100A10, S100A11, S100A6, SCARB2, SCD, SDC2, SDCBP, SDS, SEC61G, SELENOW, SEMA3C, SERPINE1, SGK1, SH3BGRL3, SH3BP5, SH3GLB1, SLAMF9, SLC16A10, SLC16A3, SLC17A5, SLC25A24, SLC2A1, SLC2A3, SLC2A5, SLC38A2, SLC43A3, SLC5A3, SLC6A8, SLCO4A1, SMS, SNAPC1, SNX10, SOAT1, SOD2, SPP1, SQOR, SQSTM1, ST14, STK10, SULF2, TCEAL9, TCIRG1, TDP2, TESK2, TFPI, TFRC, TGIF1, TIMP2, TIMP3, TIPARP, TM4SF19, TMEM140, TMEM38B, TMEM51, TMEM91, TNF, TNFAIP3, TNS1, TNS3, TPI1, TPM4, TSC22D1, TSPAN13, TUBGCP2, UBA6, UGCG, UPP1, USF2, USP12, VAPA, VAT1, VEGFA, VIM, VKORC1, VMO1, WTAP, ZCCHC2, ZFP36, ZNF331, ZNF385A, ZNF395
Column: Table5.xlsx-Table_S5-1-Unnamed_6

Genes (281): AIF1, AP1S2, APOA2, APOBEC3A, APRT, AQP9, AREG, ARL4A, ARL5B, ASGR1, ATF3, ATP5MJ, BCL2A1, BIRC3, BST1, BTG1, C19orf38, C1orf162, C5AR1, C9orf72, CARD16, CCL3L3, CCR2, CD300E, CD37, CD44, CD48, CD52, CD55, CDA, CDC42EP2, CDC42EP3, CEBPB, CFD, CFP, CKAP4, CLEC12A, CLEC4E, CLEC5A, CLEC7A, COMMD6, CORO1A, COTL1, CSF3R, CSTA, CTSS, CX3CR1, CXCL8, CXCR4, CYBB, CYP1B1, DDX21, DNAJA1, DNAJA4, DNAJB1, DNAJB6, DSE, DUSP1, DUSP2, DUSP6, EEF1A1, EEF1B2, EEF1D, EEF2, EFHD2, EHD1, EIF1, EIF3E, EIF3K, EMP3, EREG, FAU, FCAR, FCN1, FGL2, FGR, FOSB, FPR1, FPR2, FTH1, G0S2, GAPT, GCH1, GPBAR1, GPCPD1, H3-3A, H3-3B, HRH2, HSP90AA1, HSP90AB1, HSPA1A, HSPA1B, HSPA8, HSPB1, HSPD1, HSPE1, HSPH1, ICAM3, IER2, IER3, IFITM2, IFITM3, IL1B, IRAK3, JUNB, JUND, KDM6B, KLF2, KLF4, LAMTOR4, LCP1, LDLR, LGALS2, LILRA1, LILRA2, LILRA5, LILRB1, LILRB2, LIMD2, LRRK2, LST1, LTA4H, LYN, LYST, LYZ, MAP4K4, MARCKSL1, MARCO, MCEMP1, MEGF9, MNDA, MXD1, MYO1G, NACA, NAMPT, NCF2, NFKBIA, NFKBIZ, NFXL1, NLRP3, NR4A1, NRGN, OAZ1, OLR1, OSCAR, OSM, PABPC1, PDE4B, PFDN5, PHACTR1, PLAC8, PLAUR, PLSCR1, PNRC1, POU2F2, PPIF, PPP1R15A, PRAM1, PRELID1, PSME1, PSME2, PSTPIP2, PTGER2, PTGIR, PTGS2, PTP4A2, PTPRC, PTPRE, PTX3, QPCT, RAB27A, RBP7, RETN, RGS2, RIPK2, RIPOR2, RPL10, RPL10A, RPL11, RPL13, RPL13A, RPL14, RPL18, RPL18A, RPL19, RPL21, RPL22, RPL23A, RPL24, RPL26, RPL27, RPL28, RPL29, RPL3, RPL30, RPL32, RPL34, RPL35A, RPL36A, RPL37, RPL38, RPL39, RPL4, RPL41, RPL5, RPL6, RPL7, RPL8, RPLP1, RPLP2, RPS10, RPS11, RPS12, RPS13, RPS14, RPS15, RPS15A, RPS16, RPS18, RPS19, RPS2, RPS21, RPS24, RPS25, RPS27, RPS27A, RPS28, RPS29, RPS3, RPS3A, RPS4X, RPS5, RPS6, RPS7, RPS8, RPS9, S100A12, S100A4, S100A6, S100A8, S100A9, SELL, SERP1, SERPINA1, SERPINB9, SIRPB1, SLC11A1, SLC16A7, SLC25A37, SLC2A6, SNAI1, SOCS3, SOD2, SORL1, SRGN, STXBP2, TESC, THBS1, TIMP1, TKT, TMEM167A, TNFAIP3, TNFAIP6, TNFRSF1B, TREM1, TSPO, TUBA4A, TYMP, UBA52, UBB, UBC, UPP1, VASP, VCAN, VSIR, WARS1, WAS, WSB1, ZEB2, ZFAND2A, ZFP36
Column: Table5.xlsx-Table_S5-1-Unnamed_12

Genes (800): ACAT1, ACAT2, ACOT7, ACTB, ACTL6A, ACTN4, ADAM15, ADISSP, AK2, AKR7A2, ALOX5AP, ALYREF, ANAPC11, ANAPC5, ANLN, ANP32A, ANP32B, ANP32E, AP1S2, AP2S1, ARHGAP11A, ARHGAP11B, ARHGDIB, ARHGEF39, ARL2, ARL6IP1, ARL6IP4, ARL6IP6, ARPC1B, ARPC2, ARPC5L, ASF1B, ASPM, ASRGL1, ATAD2, ATAD5, ATG3, ATP5F1A, ATP5F1B, ATP5F1D, ATP5MC3, ATP5MF, ATP5MG, ATP5PB, ATP5PF, ATP5PO, AURKA, AURKAIP1, AURKB, BANF1, BARD1, BAX, BAZ1B, BCL2L12, BIRC5, BLM, BLOC1S1, BOLA3, BRCA1, BRCA2, BRD7, BRI3BP, BTG3, BUB1, BUB1B, BUB3, C12orf75, C1QBP, C21orf58, CACYBP, CALM1, CALM2, CALM3, CALR, CAMK1, CAMTA1, CARHSP1, CASP8AP2, CBFB, CBR3, CBX1, CBX3, CBX5, CCAR1, CCDC14, CCDC167, CCDC34, CCL2, CCL5, CCNA2, CCNB1, CCNB2, CCND3, CCNE2, CCNF, CCT2, CCT3, CCT4, CCT5, CCT6A, CCT7, CCT8, CD1C, CD47, CDC20, CDC25B, CDC6, CDCA2, CDCA3, CDCA4, CDCA5, CDCA7, CDCA7L, CDCA8, CDK1, CDK2AP2, CDK4, CDK5RAP2, CDKN2C, CDKN2D, CDKN3, CDT1, CELF2, CENPA, CENPE, CENPF, CENPH, CENPK, CENPL, CENPM, CENPN, CENPQ, CENPU, CENPW, CEP152, CEP350, CEP55, CEP57, CEP78, CFL1, CHAF1A, CHCHD2, CHEK1, CIP2A, CIT, CKAP2, CKAP2L, CKAP5, CKLF, CKS1B, CKS2, CLNS1A, CLSPN, CLTA, CMC2, CMSS1, CNIH4, CNTRL, COMMD4, COPE, COPRS, COPS3, COPS9, COQ2, CORO1A, COTL1, COX20, COX5A, COX6A1, COX6C, COX7A2, COX7B, COX8A, COXFA4, CRIP1, CSE1L, CSK, CTCF, CYB5B, CYC1, DBF4, DBI, DCAF12, DCAF7, DCK, DCPH1, DCTN3, DCTPP1, DDOST, DDT, DDX39A, DDX46, DEK, DEPDC1, DEPDC1B, DERA, DHFR, DHRS4, DHX15, DHX9, DIAPH1, DIAPH3, DKC1, DLGAP5, DNAJB11, DNAJC15, DNAJC8, DNAJC9, DNMT1, DONSON, DSN1, DTL, DTYMK, DUT, DYNC2I2, E2F1, E2F8, EBP, ECHS1, ECI1, ECT2, EEF1B2, EEF1E1, EIF1AX, EIF2S2, EIF5A, EIF5B, ELAVL1, EMB, EMC9, ENO1, ENSA, ENY2, ERH, ERP29, ESCO2, ETFB, EXOSC8, EXOSC9, EZH2, FADS1, FAM111A, FAM111B, FANCD2, FANCI, FBL, FBXO5, FCGBP, FCGR1A, FDPS, FEN1, FIBP, FKBP1A, FKBP3, FOXM1, FUBP1, FUS, G2E3, G3BP1, GALM, GAS2L3, GEN1, GGCT, GGH, GIMAP7, GINS1, GINS2, GINS4, GLO1, GLRX5, GMNN, GMPS, GNAI2, GPAA1, GPN3, GPSM2, GSTP1, GTF2A2, GTF3C6, GTSE1, H1-10, H1-2, H1-3, H1-4, H1-5, H2AC12, H2AC20, H2AX, H2AZ1, H2AZ2, H3-3A, H4C3, HACD3, HADH, HADHA, HAT1, HAUS1, HDAC2, HDGF, HELLS, HERC5, HINT1, HINT2, HIRIP3, HJURP, HLTF, HMGA1, HMGB1, HMGB2, HMGB3, HMGN1, HMGN2, HMGN3, HMMR, HNRNPA1, HNRNPA2B1, HNRNPA3, HNRNPAB, HNRNPD, HNRNPDL, HNRNPF, HNRNPH1, HNRNPH3, HNRNPM, HNRNPR, HNRNPUL1, HP1BP3, HPF1, HPRT1, HSBP1, HSP90B1, HSPA8, HSPD1, ICMT, IDH2, IER5L, IFI16, IFT25, ILF2, ILF3, IMMT, IMPA2, IMPDH2, IQGAP3, ITGB3BP, JADE1, JPT1, KDELR2, KHDRBS1, KIF11, KIF14, KIF15, KIF18A, KIF20A, KIF20B, KIF22, KIF23, KIF2C, KIF4A, KIF5B, KIFC1, KMT5A, KNL1, KNSTRN, KNTC1, KPNA2, KPNB1, LBR, LDHB, LIG1, LMF2, LMNB1, LMNB2, LMO4, LRR1, LSM2, LSM3, LSM4, LSM5, LSM7, LSM8, LYVE1, MAD2L1, MAD2L2, MAGOH, MAGOHB, MANF, MASTL, MAZ, MCM10, MCM2, MCM3, MCM4, MCM5, MCM6, MCM7, MCM8, MDH1, MELK, MESD, MICOS10, MIS18A, MIS18BP1, MKI67, MLEC, MMS22L, MND1, MNDA, MPHOSPH9, MRPL11, MRPL13, MRPL17, MRPL18, MRPL27, MRPL3, MRPL37, MRPL41, MRPL47, MRPL51, MRPL52, MRPL57, MRPS11, MRPS16, MRPS34, MS4A4A, MSH6, MTCH2, MTDH, MTFR2, MTHFD1, MTHFD2, MXD3, MYBL2, MZT1, MZT2A, MZT2B, NAA38, NAP1L1, NAP1L4, NASP, NCAPD2, NCAPD3, NCAPG, NCAPG2, NCAPH, NCAPH2, NDC1, NDC80, NDUFA6, NDUFAB1, NDUFAF3, NDUFAF8, NDUFB1, NDUFB10, NDUFB11, NDUFB2, NDUFB3, NDUFC2, NDUFS6, NDUFS7, NDUFS8, NDUFV1, NDUFV2, NEDD8, NEIL3, NEK2, NETO2, NHP2, NME1, NME4, NONO, NOP56, NOP58, NPM1, NRM, NSD2, NT5DC2, NUCB2, NUCKS1, NUCLEOLIN, NUDC, NUDT1, NUDT21, NUDT5, NUF2, NUP107, NUP210, NUP37, NUP50, NUP62, NUSAP1, OIP5, ORC6, P4HB, PA2G4, PAFAH1B3, PAICS, PAK1, PARK7, PARP1, PARPBP, PAXX, PCLAF, PCM1, PCMT1, PCNA, PDAP1, PDCD5, PDIA6, PDS5B, PFDN2, PFN1, PGAM1, PGP, PHB1, PHB2, PHF19, PHGDH, PHPT1, PIMREG, PIN1, PKM, PKMYT1, PLK1, PLK4, PLP2, PMM1, PMVK, PNN, PNRC2, POC1A, POGLUT3, POLD3, POLE3, POLE4, POLQ, POLR2K, POLR3K, POP5, PPA1, PPIA, PPIB, PPIG, PPIH, PPM1G, PPP1CA, PPP1CC, PPP1R14B, PRC1, PRDX2, PRDX3, PRIM1, PRKDC, PRPS2, PRR11, PSIP1, PSMA1, PSMA2, PSMA3, PSMA4, PSMA5, PSMA7, PSMB2, PSMB3, PSMB6, PSMB8, PSMB9, PSMC3, PSMC4, PSMC5, PSMD1, PSMD11, PSMD14, PSMD2, PSMD7, PSMD8, PSME2, PSME3IP1, PSMG2, PTGES3, PTMA, PTPA, PTTG1, PXMP2, RAB8A, RAC2, RACGAP1, RAD21, RAD23A, RAD51, RAD51AP1, RALY, RAN, RANBP1, RANGAP1, RASSF1, RBBP4, RBBP7, RBBP8, RBL1, RBM17, RBM8A, RBMX, RBX1, RCC2, RECQL, REEP4, RER1, RFC1, RFC2, RFC3, RFC4, RFWD3, RHEB, RHNO1, RIF1, RMI1, RNASEH2A, RNASEH2B, RNASEH2C, RNPEP, RNPS1, RPA1, RPA2, RPA3, RPL39L, RPLP0, RPN2, RPS2, RPS26, RPS3, RPSA, RRM1, RRM2, RRP7A, RSRC1, SAC3D1, SACK1D, SAE1, SAMD1, SAP30, SDF2L1, SEPTIN11, SEPTIN7, SERBP1, SET, SF3A3, SF3B2, SFPQ, SGO1, SGO2, SHCBP1, SIVA1, SKA1, SKA2, SKA3, SLBP, SLC1A5, SLC25A3, SLC25A5, SLC2A4RG, SLIRP, SMC1A, SMC2, SMC3, SMC4, SNRNP25, SNRNP40, SNRPA, SNRPA1, SNRPB, SNRPC, SNRPD1, SNRPD2, SNRPD3, SNRPE, SNRPF, SNRPG, SNU13, SNX10, SOD1, SPAG5, SPATS2L, SPC24, SPC25, SPCS1, SPCS2, SPCS3, SPDL1, SRM, SRP9, SRRM1, SRSF1, SRSF10, SRSF11, SRSF2, SRSF3, SRSF7, SRSF9, SSBP1, SSRP1, STIL, STMN1, SUB1, SUCLG1, SUMO2, SUMO3, SUN2, SUPT16H, SUZ12, SVIP, SYNCRIP, TACC3, TAF15, TAGLN2, TCF19, TCP1, TECR, TEDC1, TEX30, TFDP1, THRAP3, TIMELESS, TIMM10, TK1, TMA7, TMED9, TMEM106C, TMEM109, TMEM14B, TMEM14C, TMEM160, TMEM258, TMPO, TOP2A, TOPBP1, TPGS2, TPI1, TPM3, TPR, TPRKB, TPX2, TRAPPC1, TRIM28, TRIP13, TRIR, TROAP, TTF2, TTK, TUBA1A, TUBA1B, TUBA1C, TUBB, TUBB4B, TUBB6, TUBG1, TUFM, TXNDC12, TXNDC17, TXNL4A, TYMS, UBALD2, UBE2C, UBE2D2, UBE2I, UBE2L3, UBE2N, UBE2S, UBE2T, UBXN4, UCHL5, UFD1, UHRF1, UQCC2, UQCC3, UQCRFS1, UQCRH, UQCRQ, USP1, VBP1, VDAC3, VMA21, VPS29, VRK1, WDHD1, WDR76, WEE1, XPO1, XRCC5, XRCC6, YBX1, YEATS4, YWHAB, YWHAE, YWHAH, YWHAQ, ZDHHC12, ZNF367, ZWILCH, ZWINT
Column: Table5.xlsx-Table_S5-1-Unnamed_18

Genes (320): ACAA1, ACTB, ADISSP, ALDH2, ALOX5AP, AP1S2, APEX1, APRT, AREG, ARHGDIB, ARL4A, ARPC1B, ARPC3, ATF7IP2, ATP5F1A, ATP5F1B, ATP5F1E, ATP5MC1, ATP5MC2, ATP5MC3, ATP5MF, ATP5MG, BID, BTF3, C1QBP, C1orf162, CACNA2D3, CALHM6, CALR, CAMK1, CCND2, CCT3, CD1C, CD1D, CD1E, CD48, CD69, CD74, CDC37, CDK2AP2, CFL1, CHCHD2, CKLF, CLEC10A, CLEC4A, CLIC1, CNN2, COMMD6, COPE, COPS9, CORO1A, COTL1, COX4I1, COX5A, COX5B, COX6A1, COX7A2, COX7B, COX7C, COX8A, COXFA4, CPVL, CRELD2, CRIP1, CST3, CST7, CSTA, CTSH, CYCS, CYRIB, DDX21, DOK2, DRAP1, DUSP4, DUSP5, EEF1A1, EEF1B2, EIF3F, EIF3H, EIF3I, EIF3K, EIF3L, EIF5A, ENSA, EZR, FAU, FBP1, FCER1A, FCGR2B, FILIP1L, FKBP1A, G0S2, GLIPR2, GPAT3, GSTK1, GSTP1, H3-3A, HIGD2A, HLA-DMA, HLA-DPA1, HLA-DPB1, HLA-DQA1, HLA-DQA2, HLA-DQB1, HLA-DRA, HLA-DRB1, HLA-DRB5, HNRNPA1, HNRNPM, HSPA6, HSPE1, ID3, IFI30, IFITM2, IFITM3, IGSF6, JAML, LAMTOR1, LAMTOR2, LGALS2, LIMD2, LMO2, LSM7, LST1, LTB, LYZ, MANF, MARCKSL1, MDH2, MEF2C, METRNL, MNDA, MRPL11, MRPL52, MXD1, MYADM, MYDGF, MYL6, NACA, NDRG2, NDUFA1, NDUFA12, NDUFAF8, NDUFB2, NDUFB3, NDUFB8, NDUFS6, NFKB1, NHP2, NME1, NRARP, NUCLEOLIN, PAK1, PARK7, PDCL3, PDIA3, PDIA6, PFDN2, PFN1, PGLS, PHACTR1, PHLDA2, PHPT1, PIM3, PLAC8, PLD4, PLEKHO1, PMAIP1, PPA1, PPIB, PPIF, PPP1R14A, PPP1R14B, PRELID1, PRMT1, PSMA4, PSMA5, PSMA7, PSMB3, PSMB6, PSMB8, PSMB9, PSMC4, PSMD8, PSME1, PSME2, PTMA, PTPRC, PTPRE, PTRHD1, PYCARD, RAB11FIP1, RACK1, RBM3, REL, RILPL2, RNH1, RPL10, RPL10A, RPL11, RPL12, RPL13, RPL13A, RPL14, RPL15, RPL17, RPL18, RPL18A, RPL19, RPL21, RPL22, RPL23, RPL23A, RPL24, RPL26, RPL27, RPL27A, RPL28, RPL29, RPL3, RPL30, RPL31, RPL32, RPL34, RPL35, RPL35A, RPL36, RPL36A, RPL36AL, RPL37, RPL37A, RPL38, RPL39, RPL4, RPL41, RPL5, RPL6, RPL7, RPL7A, RPL8, RPL9, RPLP0, RPLP1, RPLP2, RPS10, RPS11, RPS12, RPS13, RPS14, RPS15, RPS15A, RPS16, RPS17, RPS18, RPS19, RPS2, RPS20, RPS21, RPS23, RPS24, RPS25, RPS26, RPS27, RPS27A, RPS28, RPS29, RPS3, RPS3A, RPS4X, RPS4Y1, RPS5, RPS6, RPS7, RPS8, RPS9, RPSA, RUNX3, S100A4, S100B, SDF2L1, SEC61B, SELENOH, SELENOK, SEPTIN6, SERPINB1, SERPINB9, SLC25A3, SLC25A5, SLC25A6, SLIRP, SMDT1, SNRPB, SNRPF, SNU13, SPINT2, SRSF7, STK17B, STK4, SUB1, SYAP1, TAF10, TAMALIN, TES, TIMP1, TLN1, TMA7, TMSB10, TMSB4X, TPM3, TSPO, TUFM, TXN, TXNDC17, TYMP, UBA52, UBC, UBXN1, UFC1, UQCRH, VASP
Column: Table5.xlsx-Table_S5-1-Unnamed_24

Genes (436): ABLIM1, ADAM19, ADGRE5, AGO2, AGO3, AHNAK, AKAP13, AKAP17A, AKAP9, AKIRIN1, ALG13, ANK3, ANKRD11, ANKRD12, ANKRD13D, ANKRD28, ANXA1, AP3M2, AQP3, AREG, ARHGDIA, ARHGEF7, ARID4B, ARID5A, ARIH1, ARL4A, ARL4C, ARRDC2, ATP1A1, ATP1B3, ATP2B1, ATP8A1, ATXN7, AUTS2, B4GALT1, BAZ1A, BCL3, BHLHE40, BICDL1, BIRC2, BIRC3, BORCS5, BRAF, BRD1, BRD2, BRD4, BRD9, BTG1, BTG2, BZW1, C16orf54, C1orf56, CAMK4, CAST, CCNH, CCNI, CCNL1, CCR6, CCR7, CCSER2, CD44, CD55, CD6, CDC14A, CDC42SE1, CDC42SE2, CDK17, CDKN1A, CDKN1B, CEBPD, CEBPZ, CELF2, CERK, CHD1, CHD2, CMIP, CMTM8, CNOT6L, CORO7, CREM, CRIP1, CSNK1D, CSNK1G2, CSRNP1, CWC25, CXCR4, CYSTM1, CYTH1, CYTIP, DDIT4, DDX21, DDX24, DDX3X, DDX6, DENND4A, DHX36, DNAJB6, DNAJB9, DSE, DUSP16, DYNLT3, EEF1A1, EIF1, EIF1AX, EIF3J, EIF5, ELF1, ELL2, ELOVL5, EMD, EML4, ESYT2, ETF1, ETS1, EZR, FAM107B, FAM133B, FAM177A1, FAM241A, FBXO34, FBXW7, FKBP5, FLNA, FLT3LG, FMNL1, FNBP1, FOSB, FOSL2, FOXO1, FOXP1, FTH1, FURIN, FUS, FXYD5, FYN, G3BP2, GABARAPL1, GCC2, GLIPR1, GNA13, GNA15, GNAI3, GNAS, GNL3, GOLGA4, GOLGB1, GPBP1, GPR132, GPR183, GPR35, GPR65, GPS2, GSPT1, GTF3C1, GTPBP1, H2AZ2, HBP1, HECA, HERC1, HERPUD2, HGSNAT, HIPK1, HIVEP2, HNRNPA0, HNRNPDL, HNRNPH1, HNRNPUL1, IDS, IFNGR1, IL4I1, IL4R, IL7R, INTS6, IRF2BP2, IRS2, ISCA1, ITPKB, IVNS1ABP, JMJD1C, JMY, JOSD1, JUNB, JUND, KAT6A, KCTD20, KDM6B, KLF13, KLF3, KLRB1, KMT2C, KMT2E, KRAS, KTN1, LDHA, LDLRAD4, LEPROTL1, LMNA, LRRFIP1, LUC7L, LUZP1, MAEA, MAFG, MAP3K1, MAP3K2, MAPKAPK2, MBP, MCL1, MECP2, METRNL, MGAT4A, MIDN, MPZL3, MXI1, MYADM, MYBL1, NANS, NBL1, NCOA7, NCR3, NDFIP1, NDRG1, NFATC1, NFE2L2, NFKB1, NFKB2, NIBAN1, NINJ1, NOP53, NR1D2, NR3C1, NR4A2, NUCLEOLIN, NUP98, ODC1, ODF2L, OLFM4, ORAI1, ORAI2, P2RY8, PABPC1, PAF1, PARP8, PBX4, PBXIP1, PDCD1, PDCD4, PDCL3, PDE3B, PDE4B, PDE4D, PDE7A, PER1, PERP, PFKFB3, PHF1, PHF12, PHF20, PIK3IP1, PIK3R1, PIM1, PIM3, PITPNC1, PLAC8, PLEKHA2, PLEKHB2, PLEKHO1, PLK3, PMEPA1, PNP, PNPLA8, PNRC1, POLR3E, PPIL4, PPP1CB, PPP2R5C, PRKAR2A, PRKCA, PRKD3, PRKX, PRNP, PRR5, PRR7, PRRC2C, PRXL2C, PTGER4, PTMA, PTP4A1, PTPN22, R3HDM4, RAB21, RAB6A, RALGAPA1, RALGDS, RANBP2, RAP1B, RAP2B, RARA, RASA3, RASSF5, RBM25, RBM38, RBM39, RBM5, RBM6, RBMS1, RCAN3, REL, RELA, RELB, RFX1, RGCC, RGPD5, RHBDF2, RNF125, RNF126, RNF139, RNF149, RNF166, RNF168, RNF24, RNMT, RORA, RPL34, RPL36AL, RPL7L1, RPS26, RPS4X, RPS6KA3, RSRP1, RUNX3, RYBP, S100A11, S1PR4, SAFB2, SAMSN1, SAR1A, SARAF, SATB1, SBNO2, SC5D, SCAF11, SCML4, SDCBP, SEC14L1, SEC62, SELENOK, SELENOS, SEPTIN6, SERP1, SERPINB9, SETD2, SF1, SFPQ, SFXN3, SH2D3A, SIK3, SIRAL2, SKI, SKIL, SLC16A3, SLC2A3, SLC38A1, SLC3A2, SLC7A5, SLCO3A1, SMAP2, SMCHD1, SNX9, SOCS3, SPOCK2, SPRY1, SRGN, SRSF2, SRSF3, STAT3, STAT4, STAT5B, STK17A, STK24, STK4, SVIP, SYAP1, SYTL2, SYTL3, TAF1D, TAGLN2, TAMALIN, TBC1D15, TC2N, TCF7, TENT5C, TES, TGFB1, TGIF1, TIPARP, TMEM123, TMEM71, TMF1, TNFAIP3, TNFRSF25, TPM4, TPT1, TRAF4, TRAT1, TSC22D2, TSC22D3, TSPYL1, TUBB4B, TUT4, TXLNG, UAP1, UBE2B, UBE2D3, USP3, USP36, VIM, VPS37B, WBP11, WDFY2, WIPF1, WIPF2, WSB1, XBP1, YIPF5, YPEL5, YTHDF2, YWHAZ, ZBTB1, ZBTB35, ZBTB43, ZC3H12D, ZC3HAV1, ZFP36, ZFP36L2, ZNF331, ZSWIM6
Column: Table5.xlsx-Table_S5-2-Unnamed_6

Genes (347): ABHD17A, ABI3, ADGRE5, AGO2, AKAP13, AKNA, ALOX5AP, AMD1, ANKRD11, AOAH, APMAP, APOBEC3G, ARAP2, AREG, ARHGAP26, ARHGAP9, ARID5B, ARIH1, ATF4, ATG12, ATP1B3, ATP8A1, ATXN1, ATXN7, AUTS2, B3GNT2, B4GALT1, BANP, BCL11B, BICDL1, BRD1, BRD2, BTG1, BTG2, BTN3A1, C12orf75, C16orf54, C1orf21, CALM1, CALM2, CALR, CASP3, CBLB, CBX4, CCL3, CCL3L3, CCL4, CCL4L2, CCL5, CCNH, CCSER2, CD44, CD74, CD81, CD8A, CD8B, CDC42SE1, CDC42SE2, CDK17, CEMIP2, CHMP1B, CHST12, CITED2, CLDND1, CLEC2B, CLIC3, CMC1, CMC2, CMIP, CNN2, CNOT6L, COTL1, CREM, CRTAM, CSKMT, CSNK1D, CSRNP1, CST7, CXCR4, CYTIP, DCTN6, DDIT3, DDX3X, DDX6, DHX36, DNAJB6, DNTTIP2, DTHD1, DUSP10, DUSP2, DUSP4, DUSP8, EEIG1, EEIG2, EIF1, EIF1AX, EIF4A1, EIF4A2, EIF4A3, EIF5, ELF1, EMD, EOMES, ERO1B, F2R, FABP5, FAM133B, FAM177A1, FAM53C, FASLG, FNBP1, FOSL2, FUS, FYN, GABARAPL1, GADD45B, GALM, GALNT11, GGA2, GLS, GNG2, GPR132, GPR171, GTF2B, GYG1, GZMA, GZMB, GZMH, GZMK, GZMM, H2AX, H3-3B, HAPSTR1, HCST, HERPUD1, HERPUD2, HLA-C, HLA-DPA1, HLA-DPB1, HLA-DQA1, HLA-DQA2, HLA-DQB1, HLA-DRA, HLA-DRB1, HLA-E, HNRNPH1, HSPA5, ID2, IDI1, IER2, IER5L, IFNG, IFRD1, IL21R, INTS6, IQGAP2, IRF1, IRF4, ISG20, ITGA1, ITM2C, ITPRIP, JMJD6, JOSD1, JUND, KDM6B, KLF2, KLRD1, KLRG1, KMT2E, LAG3, LDHA, LDLRAD4, LEPROTL1, LITAF, LYAR, LYST, MAP1LC3A, MAP1LC3B, MAP3K8, MARCKSL1, MATK, MCL1, MECP2, MED15, METRNL, MIDN, MXD4, MXRA7, MYADM, MYLIP, N4BP1, NAA50, NASP, NEU1, NFATC2, NFKBID, NIBAN1, NKG7, NKTR, NOP56, NR4A2, NR4A3, NSMCE3, NUCLEOLIN, NUFIP2, OASL, OAT, OAZ1, ODC1, OGA, OLFM4, ORAI1, OTULIN, OTULINL, P2RY8, PARP8, PDCD1, PDE3B, PDE4B, PDE7A, PIK3R1, PIP4K2A, PITHD1, PITPNC1, PLEKHA2, PLK3, PMEPA1, POLR2A, PPDPF, PPP1CB, PPP1R10, PPP1R16B, PPP2R5C, PRF1, PRKAR2A, PRKCB, PRKCH, PRKX, PTPN22, PTPRC, PYHIN1, RABGAP1L, RALGAPA1, RAP2B, RASGEF1B, RBM38, RBM39, RBM4, RBM6, REL, RESF1, RGCC, RGS1, RHOH, RNF115, RNF125, RNF166, RNF19A, RPS26, RSRC2, RSRP1, RUNX3, SAMD3, SAP18, SARAF, SCML4, SDCBP, SELENOK, SELPLG, SERPINB9, SERTAD1, SETD2, SF1, SFMBT2, SFPQ, SH2D1A, SIK3, SIPA1, SIRAL2, SIRT2, SKIL, SLA, SLA2, SLC1A5, SLC20A1, SLC38A1, SLC38A2, SLC7A5, SMAD7, SOCS1, SPSB3, SRGN, SRRT, SRSF2, SRSF3, SRSF7, STAT4, STAT5A, STK17A, STK4, SYAP1, SYTL3, TAF1D, TAGAP, TBCD, TC2N, TCF7, TENT4B, TENT5C, TGFB1, TGIF1, TIPARP, TLE3, TLE4, TNFAIP3, TNFSF9, TNIP3, TRA2A, TRAT1, TSC22D2, TSC22D3, TSEN54, TSPYL2, TUBA1A, TUBA4A, TUBB2A, TUBB4B, U2AF1, UBB, UBE2B, UBE2S, USP36, VAMP2, VPS37B, XCL1, XCL2, YBX3, YPEL5, ZBTB1, ZBTB7A, ZC3HAV1, ZEB2, ZFP36, ZFP36L2, ZFYVE28, ZNF331
Column: Table5.xlsx-Table_S5-2-Unnamed_12

Genes (148): ABRACL, ACAP1, ACTB, ACTG1, ALOX5AP, ANXA1, ANXA2R, APRT, ATF3, ATF7IP2, BAG3, CACYBP, CAPG, CCDC107, CCND3, CD226, CD3G, CD40LG, CD48, CD52, CD63, CD69, CD99, CDKN2C, CGAS, CHORDC1, CISH, CKLF, CLEC2B, CLIC1, COMMD6, CORO1A, CSF1, CSTB, DEDD2, DENND2D, DNAJA1, DNAJA4, DNAJB1, DNAJB4, DOK2, DRAP1, DUSP1, EMP3, ERN1, EVL, FERMT3, FKBP11, FKBP4, FOS, FTL, FYB1, GBP3, GIMAP1, GIMAP2, GIMAP4, GIMAP7, GLIPR2, GPR65, GRAP2, GSTK1, GZMA, H2AC6, HCST, HOPX, HSP90AA1, HSP90AB1, HSPA1A, HSPA1B, HSPA6, HSPA8, HSPB1, HSPD1, HSPE1, HSPH1, IER3, IFI44, IFI44L, IFITM1, IFITM2, IFNG, ITGA1, ITGB7, ITM2B, JAML, JUN, JUNB, KLF2, KLRB1, LCP1, LCP2, LGALS1, LTB, LY6E, MDFIC, MRPL18, MXD1, MYL12A, MYL12B, MYO1F, MZT2A, NCF1, NFKBIE, NR4A1, OXNAD1, PDLIM2, PFN1, PHYH, PLAAT4, PPP1R15A, PPP1R18, PSME1, PTGER2, RAC2, RBL2, RGL4, RGS16, RGS19, RGS2, RHOB, RIPOR2, RPL35, RPLP1, RPS12, RPS20, RPS27A, RPS4Y1, S100A10, S100A11, S100A4, S100A6, SAMD3, SERPINH1, SH3BGRL3, SSR4, TBC1D10C, THEMIS, TMSB10, TMSB4X, TNF, TNFAIP8, TNFSF14, TRAF3IP3, TXNIP, UBB, UBC, XCL1, ZFAND2A
Column: Table5.xlsx-Table_S5-2-Unnamed_18

Paper: PMC11649653 (part 18 of 19)
